Paper: PMC13756765
Source: Rummagene, which extracts columns of genes from supplementary tables. Genes are given as human symbols even where the study used another organism, and not in the table's order.

Column: mmc2.docx-1-Protein_name
Genes (5): EHD4, HSDL2, NSF, PPM1A, PTPN11
